Gene lists read by software from the paper's tables and supplementary files (Rummagene). Names were converted to human gene symbols, whatever the organism studied; row order is not kept.

Genes (14): ALKBH3 ALKBH5 FTO HNRNPA2B1 METTL16 METTL3 VIRMA WTAP YTHDC1 YTHDC2 YTHDF1 YTHDF2 YTHDF3 ZC3H13
Column: 12094_2021_Article_2644.nxml--Gene
Caption: is mainly accomplished by three homologous factors, namely the so-called “writers”, “erasers”, and “readers” [**1**]  Characteristics and functions of m6A enzymes in RNA metabolismMETTL3Catalyzes the methylation reaction, mediates protein–protein interaction, and helps METTL3 recognize the special RNA substrateMETTL16WTAPRBM15/15BVIRMAZC3H13FTOALKBH5ALKBH3YTH familyYTHDC1YTHDC2YTHDF1YTHDF2YTHDF3HNRNP familyHNRNPA2B1HNRNPC/HNRNPGeIF3IGF2BPsPrrc2a

Paper: PMC8455380
